Source: Rummagene, which extracts columns of genes from supplementary tables. Genes are given as human symbols even where the study used another organism, and not in the table's order.

Genes (5): ATP5PF, F2, F3, F5, F7
Column: mmc1.docx-0-Secondary_Structure
Caption: Supplementary data 1

Paper: PMC8238088
